Paper: PMC4287553
Gene lists read by software from the paper's tables and supplementary files (Rummagene). Names were converted to human gene symbols, whatever the organism studied; row order is not kept.

Column: 12864_2014_6785_MOESM2_ESM.doc-0-Gene_name
Caption: stages in both Tan and STH sheep (Figure 5A). In total, 58, 57 and **2**  Additional file 2: Associations of expressions between the differentially expressed miRNAs and their target genes. (DOC 610 KB)
Genes (332): ADCY1, ADCY2, ADCY4, ADCY5, ADCY6, ADCY7, ADCY9, AKT2, ANAPC7, APH1A, ARAF, ARHGEF17, ARRB1, ASIP, BAD, BAIAP3, BICDL2, CABP1, CABP2, CABP4, CABP7, CACNA1A, CACNA1B, CACNA1C, CACNA1D, CACNA1E, CACNA1G, CACNA1H, CACNA1I, CACNA1S, CACNA2D2, CACNA2D4, CACNB1, CACNB2, CACNB3, CACNG2, CACNG4, CACNG5, CACNG7, CALM1, CAMK2A, CAMK2B, CAMK2G, CBLC, CD14, CEL, CEP85, CIB1, CIB2, CLCF1, CRB2, CREB3, CREB3L1, CREB3L2, CREB3L3, CREB3L4, CREBBP, CRKL, CRY2, CSNK1E, CTBP1, CX3CR1, CYP27C1, DAB2IP, DAXX, DHCR24, DLK1, DLL1, DLL3, DLL4, DMTN, DTX1, DTX2, DTX3, DTX4, DUSP10, DUSP16, DUSP22, DUSP4, DUSP5, DUSP7, DUSP8, DVL3, DYNLT4, EBP, EFCAB11, EFCAB6, EGF, EIF4E1B, EIF4EBP2, ELK1, EXOC7, FASN, FDFT1, FGF11, FGF12, FGF18, FGF19, FGF23, FGF6, FGF8, FGF9, FGFR1, FGFR3, FGFR4, FLNA, FLNB, FLOT2, FLT3, FZD10, FZD2, FZD4, FZD9, G6PC1, G6PC2, G6PC3, GADD45B, GLIPR2, GNAI1, GNAI2, GNG12, GOLGA5, GRAP, GYS1, GYS2, HK3, HPX, HSPA8, HSPB1, IFNAR2, IKBKB, IKBKG, IL10, IL1R1, IL3RA, INPP5D, IRS4, ITIH4, ITPR2, ITPR3, JUN, KAT2A, KDR, KSR2, LEF1, LFNG, LHB, LIPN, MAML3, MAP2K2, MAP2K3, MAP2K6, MAP2K7, MAP3K11, MAP3K12, MAP3K14, MAP3K2, MAP3K3, MAP3K4, MAP3K6, MAP3K8, MAP4K1, MAP4K2, MAPK1, MAPK11, MAPK12, MAPK13, MAPK14, MAPK8, MAPK8IP2, MAPKAPK2, MAPKAPK3, MAPKAPK5, MC1R, MEGF6, MFNG, MKNK1, MKNK2, MOS, MPP3, MRAS, MUC16, MYOF, NAV2, NAV3, NCOR2, NCSTN, NF1, NFKB2, NGF, NOTCH3, NPHP1, NSUN4, NTF3, NTF4, NTRK1, NUMBL, PCK2, PDGFA, PDGFB, PDGFRB, PDPK1, PDZD7, PEAR1, PEG10, PER1, PHETA1, PHKG1, PIK3CD, PIK3R5, PIK3R6, PLA2G2A, PLA2G2C, PLA2G2E, PLA2G2F, PLA2G3, PLA2G4B, PLA2G4D, PLA2G4F, PLA2G5, PLA2G6, PLCB4, PLD1, PLD2, PPARGC1B, PPM1N, PPP1CA, PPP1CC, PPP1R3B, PPP1R3C, PPP1R3D, PPP5C, PPRC1, PRDM12, PRDM16, PRKAB1, PRKAB2, PRKACA, PRKAG3, PRKAR2A, PRKCA, PRKCB, PRKCG, PRKCZ, PROCA1, PSEN2, PSENEN, PTPN7, PTPRF, PYGB, QTGAL, RAC2, RAF1, RALGPS1, RALGPS2, RAP1A, RAP1GAP, RASA2, RASAL2, RASAL3, RASGRF1, RASGRF2, RASGRP2, RBPJL, RELA, RELB, RFNG, RHEB, RPS6, RPS6KA1, RPS6KA4, RPS6KB2, SASH1, SDR42E2, SH2B2, SH3BGRL3, SHC1, SHC2, SIGMAR1, SIX3, SLC2A4, SNED1, SOAT2, SOCS3, SORBS1, SORBS3, SOS1, SPATA21, SRC, SREBF1, STK4, STMN3, STMN4, SYNGR2, SYNGR3, SYNGR4, TAOK2, TAOK3, TCF7, TEKT2, TESC, TLE1, TLE2, TLE3, TLE5, TLE6, TM7SF2, TMEM135, TMEM39B, TNF, TNIK, TNS2, TNS3, TOMM34, TRAF2, TRANK1, TSC2, TTC36, TYR, UXT, WNT10A, WNT3, WNT3A, WNT6, WNT7B, WNT8B, WNT9A, WNT9B, YLPM1, ZMYND10, ZNF296, ZNF385C
